Paper: PMC6397465
Source: Rummagene, which extracts columns of genes from supplementary tables. Genes are given as human symbols even where the study used another organism, and not in the table's order.

Column: 13059_2019_Article_1661.nxml--Gene
Caption: analysis to discover metabolic genes that can impact acetylation. We systematically knocked out all **1**  Functional significance of the 24 metabolic genes predicted by the model to impact acetylationAASSACLYACO2ALDH1L1CSFAHFHGOT1GSTZ1HGDHPDIDH2PCOATRBKSRPESDHASDHBSDHCSDHDSHMT1SLC25A1SUOXTALDO1
Genes (24): AASS ACLY ACO2 ALDH1L1 CS FAH FH GOT1 GSTZ1 HGD HPD IDH2 OAT PC RBKS RPE SDHA SDHB SDHC SDHD SHMT1 SLC25A1 SUOX TALDO1
